Paper: PMC10970566
Gene lists read by software from the paper's tables and supplementary files (Rummagene). Names were converted to human gene symbols, whatever the organism studied; row order is not kept.

Column: genes-15-00347.nxml-Table_2-Genes
Genes (20): ALKBH5 CBLL1 FMR1 FTO HNRNPA2B1 HNRNPC IGF2BP1 IGF2BP2 IGF2BP3 METTL14 METTL3 METTL5 RBM15 RBM15B VIRMA WTAP YTHDC2 YTHDF1 YTHDF2 ZC3H13
